Paper: PMC7589030
Gene lists read by software from the paper's tables and supplementary files (Rummagene). Names were converted to human gene symbols, whatever the organism studied; row order is not kept.

Column: biomedicines-08-00439.nxml--Gene
Caption: for the amplification of GAPDH, IL-1b, IL-4, IL-6, IL-10, and IL-13 are shown in **Table 1**  Primer sequencesGAPDHIL-1bIL-4IL-10IL-6IL-13
Genes (5): IL10, IL6, IL4, GAPDH, IL13
